Paper: PMC8113351
Gene lists read by software from the paper's tables and supplementary files (Rummagene). Names were converted to human gene symbols, whatever the organism studied; row order is not kept.

Column: 41598_2021_89140_MOESM10_ESM.xlsx-Sheet1-Unnamed_2
Caption: the transcript level was consistent with the proteomic and transcriptome analysis (Fig. 8, Table **S10**)  Supplementary Information 10
Genes (6): GLUL, RPL5, P4HB, HYOU1, GPT, HSPA5
